Paper: PMC7970914
Source: Rummagene, which extracts columns of genes from supplementary tables. Genes are given as human symbols even where the study used another organism, and not in the table's order.

Column: 41598_2021_85099_MOESM1_ESM.docx-0-Gene
Caption: (77.7%) harbored at least one mutation in these three genes (Fig. 2A, Supplementary Table **S1**)  Supplementary Information
Genes (12): ARID1A, BAP1, BTNL3, KDM5C, MTOR, NFE2L2, PBRM1, PIK3CA, SETD2, TP53, TSC1, VHL
